Paper: PMC5940770 (part 23 of 49)
Gene lists read by software from the paper's tables and supplementary files (Rummagene). Names were converted to human gene symbols, whatever the organism studied; row order is not kept.

Column: 41598_2018_25357_MOESM4_ESM.xlsx-Pathway_database-Unnamed_115
Caption: we queried the induced DE genes in the MSigDB database32. Nine of the top 1**5**  Supplementary table 5
Genes (343): OPRD1 SLC11A2 SMARCA1 GZMA UNG PAWR ATP2B4 SEMA5B DLG1 GSPT1 SFRP2 TRPC4 RYBP CXCL3 TRAF6 PARP4 NCK2 PTHLH C7 MS4A2 IL9 AQP2 PCDH15 CCR6 HMGB1 NDUFS6 TRPC5 TXNDC5 KRT18 KAT8 PSMD5 SCN1B FABP7 GHSR TSG101 RPS17 GPR156 SHC1 MAP4K2 PIM2 TNNI3 DUSP16 TYR NTS SURF1 CHRM3 MUC12 POLR1G TNFAIP8 IFNA4 SUN5 TINF2 DYRK1A IL3 PLK1 URI1 RPL36A MYC TP73 GOLIM4 SULT1B1 ELL3 HPGD ACKR3 LNPEP KCNQ1 PSMB5 CKLF DMC1 RGMB RALB KAT6A MYH9 TPT1 CD2AP MTMR7 NDC80 FTL RPL14 YBX2 CNR2 CSF1 HES6 DAPK1 PSMA8 MGLL EIF2AK3 ILK TMED2 IL1R1 SYNE2 CTSL HCK PTPA VAV1 LRRFIP1 DR1 EIF5B GALK2 CLN3 RNMT MYH10 CD70 SMAD7 NLRP2 GRIK5 CYP3A5 FSHR MYL12A CLCF1 DBP HS3ST5 TERF2IP CACNA1D ME3 NPTN REG1A RGS5 MAPKAP1 KCNA3 PIAS2 EIF4A3 UTP20 DLL4 BCKDHB PDCD1LG2 CEP43 TCERG1 PTPRC EXOSC10 COMMD7 MYO9B UBE2D2 SPTAN1 DHCR24 ELF2 BEST1 CD24 LGALS9 PEX1 CYP7B1 IL6 MBP INS PDLIM7 PICK1 STRADB DDR1 GABRR1 DUSP7 ERBB2 GCHFR SLC35A3 DOCK2 ZNF675 SLC34A3 SLC7A9 FLT1 VTI1B EDNRB RFX3 IDO1 ZEB1 USP33 ENPP1 STK11 MSH2 REPS2 HTR1F MRAS AOPEP HNF4A FUT1 IDH3B CD226 TAAR5 CASR ANKRD27 PI4KA PSG3 CYP11A1 RYR3 GATA3 RPS6KA4 TRIM28 NUMA1 FH SDHD SOD1 CD33 FAF1 CDHR2 NFE2L1 ATP1B4 PDK3 DNAJA1 SPCS1 WASL PSMD8 LPAR3 BMX SNRPB SPARC CCND3 SORT1 IGFALS NPR1 ZWINT UBE2L3 MMP8 GRIA4 LDB1 PRKCG P2RX2 KIFC3 FGFR3 PDE6C SCNN1D P2RX6 FGF5 MCHR1 DCX KPNA1 TUBG1 ROCK1 UBB RUNX1 PRKAR1B LRCH4 ENPEP NDUFB8 CAMK1 MTR OR2T11 APOA5 SLC29A3 GATA6 SOS1 PDS5B EZH2 BCL2L13 SSB MADD MPST MYBPH GALNT3 NRBP1 CEBPG FGR HSPA1B YBX3 LTB CXCL8 TRIM32 NEK11 NUP54 BPTF BTN1A1 USP6 ATP2C1 PSMA5 TFDP2 NOVA1 DAPK2 CDC45 RPS12 MSH6 KCNB2 POLD4 CD3E FLT3 IRAK2 RAD51C STAT6 EPHB2 PRKCZ UBE2N ITGB3 IKBKG FGF10 GFI1 SLC11A1 YIPF2 CFLAR DDIT3 SH2D1A DHDH POLA1 PSMA1 TBR1 GLP1R VWF OR2A4 MTIF2 NUAK2 PAH TSC2 H2BC26 EGFL6 SNRNP70 PRIM1 NCBP2 GTPBP4 PROC RHAG PRPF6 MMP1 GRPEL1 CSNK1G3 GBF1 MED6 KATNB1 HDAC5 NEDD4L MAP3K13 AZU1 EP300 TOR1A CKAP5 CUZD1 RPL35 RAPGEF1 RNPS1 PPARD PTPN1 EYA4 PSMD4 CPLX1 SGSH FXN RELA COX7A1 RAN SERGEF NDUFA8 ZHX1 RPA1 SEC23IP YWHAZ PGK1 HTR7 PCSK1 TACR2

Column: 41598_2018_25357_MOESM4_ESM.xlsx-Pathway_database-Unnamed_116
Caption: we queried the induced DE genes in the MSigDB database32. Nine of the top 1**5**  Supplementary table 5
Genes (346): PSG4 PCGF6 FKTN STX1A ILF2 DAPK1 VAV2 SIPA1 PAFAH1B1 SNRPA N4BP2 DMP1 P2RX7 P2RX3 GGA1 HS3ST6 RPL15 LPAR4 MAML1 GAL OS9 TYR SOS1 MAPKAPK2 NEK6 MYO6 NPM1 PI4KB KISS1R RIPK2 NCKIPSD SHC3 MCHR2 RALGDS RAD52 SH2D1B PSMA6 TRAF7 OXSR1 BTN2A1 NPTX1 RPS6KA5 NDUFS7 NDUFB9 FLNA SNRPB2 DUSP2 PAWR PEPD PLG SULT1C2 CRABP2 ENDOU CD40 RPS18 OPRK1 PDSS1 DTYMK PLCE1 GBA2 NFIB UTF1 CYP11B1 ETF1 IDO1 FXYD1 HSD11B2 ENSA ELF4 HTRA2 PGK2 ELP2 COL4A3 MCM7 SPTBN1 CDK11A TERF1 PSMD6 CD40LG TRPC5 C19orf33 PECAM1 SFRP4 CTSV SCN2A YIPF1 TNFSF14 CBLN1 KCNC1 RHOG PDK4 EPAS1 SYCP1 RHEB MAP3K2 TREH MYL12B PSMB6 NMUR2 SLC29A4 SMARCC1 KLC1 GRIN1 ECSIT MED7 POLR2M FLT4 SLC9A1 TOR1B SEMA6A GATAD2A SPINK5 NDFIP1 DPP4 SLC3A1 DEGS1 UNC93B1 NTRK1 UBE2D3 ATP4A TNNT2 RNPS1 CELF3 UBE2L6 DRAP1 UBE2I CSNK1D PIF1 PSMD9 KAT6B INO80 NHEJ1 MATR3 PSMA2 PEX10 SPCS2 EPM2A RPL8 UPF1 PSMB1 DAPK2 BCKDK MTIF3 ATP2A2 RANBP1 MUTYH DDX20 C8A NPW CD247 NAGS CKS1B PRDM1 BOLL DNAJB1 ATP6AP2 CPNE6 CYSLTR1 CYP4A11 CD74 FARP1 PSMD5 UBE2G1 MYH9 WIPF1 HIF1A ISG20 TLK1 TGFB1 TRIAP1 SCN10A TMEM168 CLN6 IGFBP1 POFUT3 SCG2 MAP2K6 RPL35A ELAVL1 UBA52 BET1 ZHX2 CREB1 IL12A LITAF MAPK1 NFE2L3 FLT3 MGAM CHEK2 RP9 FGFR1 PRKAR2A YIPF3 PROK2 SPRY2 GFI1B EREG SLC40A1 MYH11 NDE1 TRPM1 POLE KCNA4 THY1 GPR35 MMP9 PRRX1 KCNIP3 PRKCH HTR5A LOX CHRM4 BDKRB1 USP7 PIK3CB APOC1 NDUFA9 GINS1 GFI1 DMD AQP4 CCR7 DDX17 GALR1 GTPBP2 GNLY DDR2 GOLM1 PRKACB KPNA3 BRAF VEGFD UBE3A E2F1 DHCR7 ITGB4 RORB CSNK2A1 CDC6 MMP10 CXCL9 NEDD8 IFNA5 H3-4 VCP RPS11 SAP18 GCK ANLN DAPK3 RHCG NLRP3 OR2A42 CAMK2A KCNQ2 SLC25A1 SLC11A2 MAFB CCNH NRBP1 MTSS1 TAF1A VPS45 HELLS RPS6KB2 TRIP11 TACR3 PRIM2 ROCK2 TRERF1 PIAS3 RIMS1 YKT6 CACNA1E FH COX7A2L SYNRG HCLS1 MUC13 CLN3 SEC62 NUP62 PML MYO7A IFT81 IL6R IL1R2 TAAR6 MSH6 GTF2F1 RPA2 LTBP4 PTPN11 SMARCD3 PXK HAMP CIAO3 RGS6 HRAS RUNX2 IRAK3 KDM5B CAMK1 IL31RA TOP3A DDIT3 SORL1 CSRP3 ZBTB14 CD27 HNF4G LYN LGTN MPZ GRIK1 FIBP PCSK2 PROC INSR THBS1 DHRS2 EIF4B FGF10 GLRA1 IL9 FXYD2 PIN1 PDE6D EXOSC3 UTP3 SLC25A10 SCNN1G RPS19 GDNF SLC17A2 OR2T12 EZH1 CD3D FANCG BACE2 CLASP1 ADGRE1 THOC1 MLN PZP

Column: 41598_2018_25357_MOESM4_ESM.xlsx-Pathway_database-Unnamed_117
Caption: we queried the induced DE genes in the MSigDB database32. Nine of the top 1**5**  Supplementary table 5
Genes (337): ATP2B1 CTF1 BET1L SULT1C4 POLA1 E2F2 DEAF1 MRPL19 FOXA2 SCN2B GLI1 DAPK3 CYP11B2 PSEN1 TYRP1 PRKCI MAPK12 EEA1 NIPSNAP2 HNRNPAB KHDRBS1 H4C16 FLT4 DNAJB6 S1PR2 IRAK2 NIM1K PDCD4 UBE2I OR2A5 NANP HFE G6PC1 CBY1 RPH3AL PDE1A MED8 GINS2 RLN2 SLC35A2 GTF2H1 NOD2 COX7B HS6ST1 SAP30 CD1D UBE2M CSNK1E ERBB2 FN1 GALR1 PROK2 NCF1 FARP2 VAMP2 ECPAS DMBT1 RXRA RPL36 PLOD1 CAMK2A S100A12 KAT8 IL12B NFIL3 NDFIP2 CLASP2 NUP85 GPR68 PSMB10 POLE2 SERPINF1 NAE1 KPNB1 LMAN1 KATNA1 NAA15 MAPKAPK3 CKS2 MGAT1 CRH ERN1 CACNA1F FXYD2 RAP1A VEGFD PSMD7 IFNA6 PDP1 KCNA5 RGS9 ATR PSMD6 CELSR1 THBS2 PTPRC PTPN12 VAV3 RPA3 STXBP1 ITK PCSK1N EPO C1D KLF12 RANBP2 GPR50 CD74 SH3KBP1 RYR2 NQO1 SNRPD1 GHRL CCR8 NDUFAB1 TAAR8 PIK3C2A SEMA6B MMP12 BAIAP3 P2RX4 ARAP1 TRAT1 BRAF VWF PEX12 UBE2E1 DHPS SLC17A3 GFI1B CHRNA7 XRCC6 HSD17B11 UPF1 MTRF1 UBE2G2 ELK1 PPOX CLOCK CD47 NDUFS1 IL6ST CREB5 ATP6AP2 MYH10 GLRX2 SARS2 PICALM BUD31 SIK2 SHROOM2 DNAJB2 GRIK2 CHRM5 USP8 DNAJA1 TERF2 SOS1 MLNR LTBR MYH6 GOPC DYRK1B LANCL1 DLG4 MYL2 TRIP4 ELP3 RPL9 PDSS2 SEH1L RB1 XRN2 DDX20 SMURF2 NDUFC1 NOX1 PIK3CB SLC2A1 CXCL8 KCNC3 ESR2 ADGRE2 MAPK1 CD40 PIF1 PSME1 DUSP22 JMJD7-PLA2G4B PIAS4 MLN PSMB7 BCL2 RHOQ EPC1 IGF1 CDK11B VCX THOC2 PDLIM5 DAPK2 CAMK2B CYSLTR1 HIPK3 EXOSC9 ENTPD1 BDKRB2 CDH13 TXNDC5 MAPK8 NEU3 NEK2 RPS14 GLI3 SLC4A1 FOXP3 GCM1 PCGF5 SLC5A7 CDA HLA-DRB3 COL4A3 HYOU1 DPP8 GALR2 ZHX1 FGF18 SOS2 GTPBP4 CYTL1 GRIN2A LRP1 SRC NTHL1 NDUFS8 UVRAG FEN1 CD274 NMUR1 PSMC3 ANP32A SPACA3 NFX1 MAP3K3 ILF3 ZW10 KCNQ3 MAML2 F2R TP53 CACNA1B HIPK2 POU1F1 PCSK5 SLC17A5 RAD54B CRADD PARD3 SPRR1A CTSO OR2T2 AQP5 EIF4G2 VPS28 SPCS3 MUC15 MTNR1B SFRP5 RPS12 TLK2 ZHX3 FLNA NR0B1 KLC2 SH3BP2 DAXX SLC9A2 IP6K3 HPRT1 MX2 SCO1 SMARCC2 PSMA7 NF1 TAMM41 PPT1 F10 TGFB2 SEC63 FUT2 NADK TAF1B TRIM28 LYN TLK1 RPL18 TAS1R1 IKBKB NPY IL4 ITGB5 TRPM2 YIPF2 UGT8 IK FIS1 FPR1 PDE6G SCN11A MDM2 DHRS3 OPTN GLYCTK TPM1 MYO3A PSG5 PSMA3 CD3G PSMA1 TXNL1 SLC25A11 CYSLTR2 SYCP3 MCRS1 DGAT1 SNRPA1 PAK1 NPEPPS BRCA1 CSTA OPRL1 PRKAR2B PKMYT1 TNK2 RSF1 LPAR6 TMEM187

Column: 41598_2018_25357_MOESM4_ESM.xlsx-Pathway_database-Unnamed_118
Caption: we queried the induced DE genes in the MSigDB database32. Nine of the top 1**5**  Supplementary table 5
Genes (332): E2F1 S1PR3 PAK2 CD70 HOXA7 NAA16 ARCN1 RPL29 MYO6 SRPRA ZMYND11 KRTCAP2 BAK1 RPL36A DUSP6 NOP58 CYTH2 SMPD1 TRIAP1 FGD1 TCFL5 ITGB6 SLC6A14 RPLP0 GNA15 IFNA7 DAGLA BEST1 PTPRF NFKB2 GLI2 RXRB RPS6 TRPV1 CD81 PDE1B GTF2H4 SMAD1 CNBP SF3A1 RASA1 CREBBP NUDT21 FUT4 TLK2 GCNT2 CIDEA INO80 EREG MYCBPAP CD28 FOXRED1 IL20 PIK3C2B GRIK3 IRAK2 USP9X CAMK2B S100A8 STAT1 PSMD8 PKMYT1 PLK1 PSMB8 ZHX2 TRAPPC4 MYH11 EIF4G3 LMAN2L KCNQ5 TAF1C ZBTB38 OPRM1 SLC25A15 PSEN1 SCUBE1 CLIC4 ADGRL1 CDHR2 NDUFC2 SPRTN RRP9 COX8A NDUFB1 NCK1 MAPK14 PKDREJ PKN1 CTSS UNC5C GFI1 KCNC4 PCSK6 DAPK3 MUC16 NME1 TPM2 LYN SLC35A3 UBE2J1 DCC TGFB3 SELENOS SNRPD2 SMARCD1 ELP4 FABP1 PSME2 KARS1 CDA MAPRE1 NBEA PAPPA IL7 VCAM1 GINS4 PLOD1 PSG6 G6PC2 EZH2 BNIP3 ATP2B4 PIK3CA OR2T27 TRIM22 VPS37A SIAH1 ZFP36 GOSR1 ITPKA MCCC2 CD4 OAT YIPF1 ELK3 ERCC5 YIPF3 KLF10 INSL5 TESK1 FOXA3 NNT NAP1L1 SF1 NDUFV1 PSMG4 MMP13 S100B RPS13 FYN CDC40 DHRS9 PSMB2 UBE2G1 KLF7 SPRR1B MCF2 FAM3B CYP17A1 RPL18A MYL5 PSMA4 SCN4A RAD54L SNW1 LTB4R GPR83 ERBIN SLC17A4 KCNA6 BRCA2 DLGAP5 CDK6 INHBA VAMP7 GALR3 RAPGEF1 RUNX1 TNP1 PIM1 CACNA1G CRTAM OSM THY1 OGG1 PSMA2 AQP6 MYH10 NPY2R CRX UQCRB UPK1A RPS27A SLC9A3 NLK HMGA1 NHERF4 CENPF SEPHS1 CLEC11A E2F3 PARD6A CD2 UBE2N TSHB MYH7 HRH2 TAP2 DNM1L C3AR1 CRHR2 PDE6H NUP88 MAP3K4 NEK6 IKBKG DNAJB4 BCL6 KNTC1 GJA3 STAB1 SFTPB MLNR PROK2 SULT1E1 SNRPB UTF1 HSD17B14 FXYD3 BRCA1 SLC2A10 CRADD JUN ATRIP DGAT2 RANGAP1 PXK PRICKLE1 IL5 MCL1 ATP6V0A4 OR2A7 GLMN INSL3 FLT3 CCN2 PICK1 ERBB3 NDOR1 MDM2 XRCC4 VCP PPM1D TRPV5 PDP2 CILK1 PRG3 VCX3A NMB GNE NOX5 F2 TERF2IP SHC1 RPS2 FYB1 ADGRE3 IL12A FEV DAXX PRKCQ GLI1 LRPAP1 SART1 SCN1B CDK1 POLE3 DEDD NQO1 TAS1R2 HLA-DMA STX1B HSPB1 FPR2 SYT5 XIAP DOCK2 NFKBIE ICMT KATNB1 RAB5A GALR2 SLC4A11 ANP32E RBFOX2 TP53 GRIN2B ERC1 ITGA2 MAML3 FGF4 PEX13 DCD MED9 ELK1 IRAG1 CTBP1 PSMD7 CACNA1C DYRK3 DDX23 HIP1 MFN2 CCR9 NMUR2 P2RX5 PCYT1A PCM1 PSMA8 MIOX SEMA6C CAMK4 THOC3 TRIM13 FRK FOXG1 PTPN14 SAE1 DNER POLD1 THBS3 CIAPIN1

Column: 41598_2018_25357_MOESM4_ESM.xlsx-Pathway_database-Unnamed_119
Caption: we queried the induced DE genes in the MSigDB database32. Nine of the top 1**5**  Supplementary table 5
Genes (327): BCS1L TGFB1 KDM5B IL7R KATNA1 ADGRL2 PSMF1 HNRNPA1 PSMD8 IFNA8 SMAD2 DEK SIAH2 NAP1L1 NPC1 SHC2 RAC1 PIK3R1 EXOSC10 NPLOC4 TP53 IRF4 FUT5 VPS9D1 SLC25A22 E2F4 TMSB4Y CD24 CUL1 ADGRV1 CCL17 KNG1 NPM1 CDC45 CDC42BPA LRPPRC MADD RAD9A NCF1 RXRA NDUFB10 YIPF2 NEK11 MYL7 GRIA1 DUSP8 UTP3 MAP3K5 ORAI1 TERT PARD6B PLCE1 MAPK3 DDX39A ENO1 SLC22A1 EGF PBK ST3GAL2 PRKCZ TIAM1 NUFIP1 NASP SLC9A1 NCALD F2R PML CD34 CACNA1H PKD2 PSMB9 TRPV5 E2F6 AVP VCL YWHAZ EREG FOXP2 OR2T29 UBE2G2 TP73 OAZ1 GRIN2C RASA1 LRRC3 PKN1 MAPT PSEN1 PPP2CA SORT1 NMBR LDB1 FLT3LG LTB4R2 SCUBE3 GSK3B RBPJ MIF DAGLB DOCK2 VCX3B SHH SLC9A5 STAT3 TYR GATA1 ERC1 KIF1B ITPKB RAD51 HS6ST2 HDAC4 CDKN1A KLF11 SMARCD3 VGLL1 PER1 XRCC6 RPLP1 ITGB7 TBP FGD2 DNAJB5 NCK2 FXN PDPR KCNS1 MYL2 NLRC4 PDE1C FPGS DIO1 RPL19 CTDP1 CREBZF NF1 DRD1 TYROBP PTS IFI6 DGKE HMGA1 TRPC1 UQCRC1 P2RX7 TOP2A GLI2 POLE RELA NTF4 PINK1 AQP7 UBE2NL TAS1R3 PAPPA2 NT5C CIDEA CDC123 HERC1 SCN4B POLE4 PSMA3 CACNA1D VAMP8 GAR1 P2RY11 FGF7 VAPB ELL3 S100A9 P2RY1 SIPA1 MDM2 GFI1B OBP2B SCN2A SCG2 FBN2 CRTAM CYTH3 MED1 CDK1 GMNN NDUFV2 RBSN LTA4H IL6 GJA8 PITPNA SULT2A1 PEPD SEMA6D G6PC3 MMUT CLIC5 ZHX3 C5AR1 BFAR OR2AE1 CNOT9 PSG7 MMP14 CD80 IL7 FPR3 GOLGA5 DCC SKP1 CDK5 DCLK1 DMD TESK1 PRKRA MLF1 NOLC1 CX3CL1 PDE4A NFKBIB KCND3 ZMIZ2 CAMKK2 RARA FOXH1 KRT1 MPDU1 PSMD9 PSMA5 COMMD7 PABPN1 GALR3 ZNF136 JUND TPM3 IDS GTF3C1 MYO6 ERCC2 BRD7 CLK1 ANPEP RPS19 GABARAP PSMB3 DDAH2 SLC6A6 ITGB3 ZBED1 TWIST1 HLA-DMB F2 GCNT3 SRGN THBS4 CRYAA CAMK4 PSMB1 KCNB2 PARP1 ATP6V1A SNRPB2 NFKBIL1 STAB2 RBX1 SP1 BRSK1 HOXC5 EBI3 ARF6 SRPRB SCN5A CITED2 UBE2J2 WRNIP1 SF1 PTPRM HSD17B6 EIF4H PTPN18 SMAD3 TALDO1 EP300 FAM156A INSL4 TRIM38 PIK3C2G GLIS1 MYO9B KTN1 SLC2A11 F10 FAM3D PIK3CB MYH6 VPS37B MUC17 PTPRC PDIA4 RPS6KB1 SIK1 CTNS NMB RHOA IGF1R GAP43 F7 PLIN3 CXCL8 GRIK4 CYP19A1 NDUFS1 MDFI ATP2C1 SCIN DGCR6 BARD1 IRAK3 DST SF3A2 CEP290 PEX14 ALYREF RPS20 TSHR FIGLA CD40LG IL12B NUP93

Column: 41598_2018_25357_MOESM4_ESM.xlsx-Pathway_database-Unnamed_120
Caption: we queried the induced DE genes in the MSigDB database32. Nine of the top 1**5**  Supplementary table 5
Genes (332): VPS37C N4BP2 CYTL1 VCX3A F11R MUC19 CACNA1E GJA1 GRIK5 ELP2 MAP2K1 DOP1A SMAD2 SCN2B NDUFV3 ITGB2 NFYC SNRPD3 SMARCA5 EIF5 VASP TSSK6 OAZ2 NARF PAK1 FXN CACNA1D CLEC1A SMAD3 ERCC3 DIO2 TPPP PKD2 CDC42BPB ELF4 STAT5A RELA PSMD9 KLK8 TESK2 CUL5 TAS2R1 ITCH PYCR1 PPP5C CX3CR1 ZNF148 NBN MPO RFX3 SUMF1 POLR1A LAMP2 F9 PDE4B LTBP2 GOSR1 AQP8 PDGFRA OR2AG1 SNRPC YIPF3 SCAF11 IFITM2 RPS13 DGKA SEMA7A SULT2B1 GATA2 XAB2 FLI1 THEM4 FZD9 BRSK2 OPRK1 PKHD1 HLA-DOA CRABP2 PVR UQCRC2 TIAM2 P2RY11 CACNA1S BAX DDB2 NT5C UBE2H NUP58 EBI3 VCP TFAM F2 ZMYND11 SLC22A16 SCN5A KCNS3 DEDD SF3A3 HNRNPK GBF1 CD36 CD27 MALT1 SKIL TKT PSMA4 INHA CRYAB PAPOLA FAM32A RPS14 RPLP2 LDB2 UBE2L3 PSEN2 CCL2 MYL9 DNAH9 C9 EXOSC8 ATP7A RICTOR FASLG CDC42 TTK PGC RBBP8 MEF2A GGCX RPS21 KIF20B DDX54 MDM2 TPM4 SP1 DMBX1 PDPK1 THAP12 CYP1A1 CCRL2 VAPA OR2T3 RACGAP1 SHROOM2 CUZD1 PITPNM1 POLA1 KRAS HS6ST3 GPX1 E2F5 CD81 SDHA MAST2 KHDRBS1 GJB2 PCSK2 KCNC1 GTF2H1 LTBP4 PLCE1 CFAP298 PSMA6 IL13RA2 NDUFA13 MGLL ANXA1 CLIP1 SLC2A12 MDM4 ST3GAL6 ZBTB38 HSD3B1 BRD8 PARD6G STATH PIK3C3 NLGN1 TRAF6 CDC6 NF2 NEK6 FSHR SLC9A6 TRPC3 NUP205 BMPR1A SOS1 KLF12 SLC7A2 UBE2O CAND1 DUSP9 CUL2 RCC1 HDAC5 MNAT1 CUL7 GLIS1 RFC1 ARFGAP3 RRAGA FADD GLI1 EGFL6 RPS6KB2 ELP1 IFNAR1 SLC25A3 SSR1 DOLPP1 NEFL GABRA1 FGD4 PPT1 PARP3 TP53 PSMB4 F2R FOXO1 TBL1X AVPR1A YAF2 NDUFS2 KRT15 SNAPIN CREG1 MARS2 PSMB10 PSMC1 SCAP RBM14 ERCC8 RDH12 CDKN1B VIP RB1 SERPINE1 NPC2 CHERP S1PR3 FN1 GRIN2D SLC9A7 PTEN MYH7 IFNGR2 CAMKK2 SHC3 PEX16 INPPL1 HIP1 NUFIP2 STAP1 ATP4A CRYAA GTF3C2 GAST NMBR WRN ITGB8 XIAP IL9 MMP15 NLRP1 CDK5R1 CIDEB NCOA1 GLIS3 FBXO5 FUT6 RPL21 PEX14 TRPV6 PTPN2 EPAS1 SERTAD1 MYL3 CDK10 VWF CD79A NAGK ZMIZ2 DNAJC4 SHROOM1 NAP1L2 MAP3K6 HSF1 VPS25 DGKK BET1 KALRN FGFBP1 GORASP1 TIMM17A PKDREJ TSPAN6 SIK2 TRA2A KCNE1 NDUFB2 NMS PPOX HMGB1 MED11 DDAH2 RNF7 ADGRL3 PIK3CD PPP2R1A NPM1 NTSR1 CNOT8 ITK PLAUR IGFBP3 P2RX1 DRD2 NCF4 PSG8 TEX12 PLPP1 DKK2 ITLN1 PSME1 DTX1 GRIA2 GCG GAK FEZ1 KATNB1 NT5C2

Column: 41598_2018_25357_MOESM4_ESM.xlsx-Pathway_database-Unnamed_121
Caption: we queried the induced DE genes in the MSigDB database32. Nine of the top 1**5**  Supplementary table 5
Genes (326): SPI1 SF3B1 XRN2 SLIT1 PNOC FOS IFITM3 PSME2 DNMT1 EIF4G2 ATP7B PSMA7 ELP1 BMPR2 ERCC6L GCGR LMO4 FOXO3 MAP3K7 NCOA2 MAP2K4 STS KLF4 GSC2 IFNAR2 NFAM1 PIK3CA GIPC1 TIMM17B NT5C3A SNRPD1 OPRM1 XPC RAB13 GDA HAUS2 CEP43 CCM2 CYB5A SLC9A7 CHRD SMAD3 CACNA2D1 ZMIZ2 GJA8 DOCK2 CLEC1B SHC4 MGAM GJB6 KCNC3 DEDD2 UBE2I TFB2M MYO18A QDPR UBE2Q1 SDHB MAP2K2 F12 DOP1B LYST GGA1 CD3D ARFGEF2 PDE4D WEE1 PHKA1 FGF18 RYR1 RIT1 BCL2 CDC45 DEDD IKBIP NPM2 SFTPD CD276 RPS27A PPP6C PIK3CG ERG GHRL NCF1 TRIB3 PDGFRB GATA3 TCIRG1 GRK1 PLCE1 SSX1 RNF7 NIM1K HNRNPL RGN CRYAB PTPA HSD3B7 PSG9 GOSR2 SNF8 HSF2 BFSP2 FUT7 CD9 PSMA5 POLR1B PEX19 CAND1 RFXAP P2RX2 GABRA2 DKK3 CD151 EREG ECSIT CREB5 CXCL10 CPQ CDK11A RSF1 FADD GUK1 MRAS PCF11 ANXA11 RPS23 TSC1 MYL5 IL15 STX1A IZUMO1 GTF3C3 PRKCI NUP42 NMUR1 GRIN1 SIRPG SNRPE PSMB5 EIF5A GRIA3 VIPR1 VPS28 MAS1 CDC42BPG UQCRH SSR1 PSMC2 ZNF136 FAM153A GRIP2 NSF KDR PDCD6IP MYH9 CRYBA1 CDK5RAP1 JAK2 NT5M DGKB RPS15 ELP3 EDA RPS2 KRAS GLIS3 MMRN1 NMU NECTIN1 GLI2 STEAP2 KRT17 NDUFS3 MYC UBA52 WASL VPS45 MDM2 PPA1 P2RY2 CD86 MUC2 HDAC7 SOD1 FBLN1 DMPK SIX6 FGF11 PSME1 CREM NLRC4 CIDEC NMI VAMP2 SLC2A13 CACNA1B RPS10 FEZ2 MAT1A DLD TKTL1 RECQL WNT1 NMS OMP CYP21A2 CUL3 ZNF157 RAD51B TNK2 PPP2R1B RBBP4 CDK6 PTEN IP6K2 SCN7A MMP16 UBE2L6 STIM1 TBL1XR1 FGD1 HSPG2 KCNE2 SLC7A4 MEF2C MS4A2 LAMTOR3 SPMAP2 TRPC4 DAPK1 TINF2 SLC22A2 OAZ3 GATM NDUFS4 THY1 PSMB2 PCBP4 RTKN TAS2R10 ZBTB18 PTPN21 MAN1A1 OR2T33 AQP9 NAP1L3 KAT6A MDM4 SCG2 POLD1 DNAI1 WFDC12 YWHAB COL18A1 ATP5F1A CLIP2 CACNA1F HOOK3 EPC1 NPPB F2RL1 KLRG1 LAMP3 SMAD2 STAT5B NEFL UBE2N DRD3 BRF1 SMAD4 SETX FZD10 SHROOM2 ECM2 SLC25A6 GALK1 RPTOR PRKD3 ITLN1 TRA2B ERAP2 FOSL1 NDUFB3 DAG1 KIF1B NAGPA DPH1 NBEA FGD5 CSE1L IL1RAP PLPP1 DEAF1 PCSK6 VPS37D BTK CAPG NUP214 AVPR1B KLF10 RFC2 HLA-DOB SIK3 XPA YY1 RPL22 NME1 NF2 CDKN2A PARD3 MAP3K7CL INHBA PLK1 OR2AG2 CXCL1 PPY SCN4A PTGER3 MYLK MED12 DHCR24 RIPPLY1 PHB1 SULT4A1 ILF2

Column: 41598_2018_25357_MOESM4_ESM.xlsx-Pathway_database-Unnamed_122
Caption: we queried the induced DE genes in the MSigDB database32. Nine of the top 1**5**  Supplementary table 5
Genes (322): UBE2I MYO16 RPS24 VWF NUP42 SLC2A2 RAB11FIP5 NANP M6PR HS3ST1 GDF11 HDAC1 LPAR1 THEM4 MED13 F13A1 UBTF RTN4 OR2AK2 RPS15A MAPK1 PRC1 NT5E PIK3CB ANXA3 DCN IDI1 PTPA SCGB1A1 FURIN RHAG RAB13 CXCL10 SOX12 RPS14 NPM1 PCSK7 LARGE2 P2RX3 GLI3 DMGDH PEX26 DST IFNK ELP4 ZEB1 BRIP1 CD160 DRD4 PHF12 P2RY4 PIK3R1 FUT8 MAFB TRIO NMUR2 GMEB2 CDC42 NHEJ1 SF1 SOD1 SIRPG MLST8 GATA4 UBE2C SLAMF1 CD164 FGD6 FOXO1 RIPK3 LARGE1 KCNC4 ATP5F1B UCHL1 RYR2 DFFA PRKD3 MAN1B1 OASL HIPK3 CTSB PF4 SNRPD2 PHEX HYAL1 KAT6B MAP2K1 KHK POMC GRIA4 FOSL2 CACNA1C DNAI2 PSME2 PHKA2 SMAD3 MPL NAIP GOPC RPS6KA4 PSMB6 IRAK1 PSMA8 TBX5 WFS1 GLIS1 NCOA3 ODC1 ZPR1 MECP2 FGD1 UBE2V1 SLC7A5 POLR1C NAP1L4 ARFIP1 PDPK1 NIPSNAP2 PSMA6 IL2RB PSMC3 SMAD4 MMP17 NECAB3 PICK1 EPGN MC2R TIMM23 TSC2 PTPN22 SF3B6 MDM4 PSME4 CRYBA4 DPYS DHCR7 HSF4 VCX NDUFS4 CDKN2AIP SHROOM3 IKBKE PTGFR BTRC MYL6 JAK2 GTF2H1 YWHAE NNT PCSK9 CAPG CDC123 ILF3 VIPR2 OPRK1 ARCN1 MYLK2 F2RL2 SDHC PYCARD BNIP1 PTHLH PRLR AVPR2 SSR2 DEDD2 MIOX POLB WEE2 SRI TAS2R13 GRIN2A PHKA1 SNRPF TXNL4A NTHL1 SOS1 SULT1A3 CNFN ERCC2 CDH13 CACNA1G SQSTM1 GRM4 ELANE OR2T34 GHSR CREBBP CACNB3 RARS1 BCL2L1 CD28 RSF1 NLK CDKN1A RAB3B EIF4ENIF1 RECQL4 CUL5 CHRM1 SLCO1B1 COL4A3 CLCF1 DARS1 BIRC5 DR1 SYK TPP1 GTF3C4 TREH DGKD HPRT1 EDA GHRH SLC22A3 KLF11 HLA-DPA1 NMU ZNF148 TWF1 LANCL2 FZD3 CRK NELFA KIF20B JAK3 MAT2B NOAZFP NLRP12 OAS1 DAPK2 CDC6 ERF KCNG2 STON1 RIT2 CD163 RPL23A DKKL1 UBE2Q2 SUFU KNG1 SMAD5 NPR1 UBE2K ITGB1 CACNB1 SELE NDOR1 POLR1A FAS CLEC2D SCN4B PSMB3 FBLN2 TNP1 DPH3 NDUFB4 GALK2 GLRA1 CDK11B MSH2 IFNB1 C2CD2 PPME1 SMARCA5 ZNF174 UBB DEK ZBTB16 NECTIN2 RAD51C RPL37 CDK6 EDA2R PRKACB DOLPP1 RPS20 MUC21 SCN9A PDGFRA CSE1L IP6K2 SUPV3L1 MAP3K8 CYP24A1 CAPN3 FGF12 LIMK1 NMUR1 XRCC2 ATP8B1 PPA2 HRAS CD3E TBXAS1 VEGFD JAG2 KRT18 IL16 ERN1 SLIT2 FIGLA IFI16 TPD52L1 FAU SH2B2 NFS1 MAP2K7 VPS36 NUMA1 FGD2 POU3F4 TRPC5 HDAC9 GABRA3 RTKN POLE STX2 EREG FBXO5 HERC5

Column: 41598_2018_25357_MOESM4_ESM.xlsx-Pathway_database-Unnamed_123
Caption: we queried the induced DE genes in the MSigDB database32. Nine of the top 1**5**  Supplementary table 5
Genes (325): RUNX2 NTHL1 CNN2 PIK3CD KAT8 HLA-DPB1 SF3B2 SPHK1 OAS2 PCSK9 EDF1 ARF1 NOL8 FYN ATRN RHOA DPH3 SCG2 HMGB1 RPS25 EDA2R SHC1 MMP2 PIK3R2 FZD1 SEMG1 C2 PPP1R11 CHRM2 CACNA1H FMR1 GABRA4 TOB2 USH1G WRAP53 BMF HCFC2 F2RL3 MSH6 PSMA7 RTN4 PRMT5 P2RY1 SUPT4H1 FOXA1 CACNB4 XPO1 SULT1A4 GHRHR NDUFB5 RYR3 KCND3 DRD5 PHF21A GLRB ZNF143 DPM1 ZNF274 LDB1 PPP4R2 SMAD7 MYLK3 WWOX FGF13 POU4F3 MTOR KLF12 ERN2 RHCG CYP27A1 HYAL2 FBXL3 MAPK3 PHKA2 DUOX1 XRCC3 FUT9 PICK1 U2AF1 FBP1 PTPN3 DGKE YIPF1 PSMC4 CREG1 UBE2L3 MAP3K9 TRIB3 DLK1 HPF1 BCL3 UBE2QL1 NMUR1 PIK3CB YWHAB TBXT NLRP2 MCAT ZNF157 FGD2 INHBA MC3R SDHD METAP1 PITRM1 RCOR1 TEAD1 GLIS3 GRID1 PEX3 GCK KHDRBS3 DNALI1 SDHA MPST GLMN NUAK2 FBLN5 CD1D NMUR2 RECQL5 PRMT8 CREBZF CLN3 DOHH VPS37A SMARCA1 KRT19 SARS2 SF3A1 NECTIN3 CDC25B EDIL3 CUL1 PROK2 TBX2 SLC2A3 CXCL11 PTPA ATP5F1C GLRA2 SOX15 STC1 SOX17 NR0B2 NLRP12 CRTC1 HTT POLR1D OPTN LIMK2 MYO1E CD163 IGSF6 ARFIP2 MALT1 DHRS2 CDKN1B PHKG2 SOS2 GRIN2B LBR KCNH1 IFNE MAP3K10 NDST1 P2RY6 TRIM23 GDNF CUL7 CAPN3 DBH DFFA ITPR2 UBE2N GSC2 ZFX DAPK3 TAS2R14 EREG RPS11 RPS21 UBE2D1 SNRPG TSC2 YWHAG PCDHB10 HSPB1 MRAS NUDT3 SLC22A4 BNIP3 CDKN1A CLEC4A GFUS DRAP1 ENG FLT1 NF1 GP1BA IL17A RBL1 PIKFYVE PABPC1 PSMB4 DSTN PSMB7 CDH13 OR2AT4 P2RX4 NOX5 MAP2K1 ZIC1 RPS6KA5 CARD14 DHCR24 FZD4 JMY FEN1 JAK3 MAML1 CD38 DCT PPP5C CACNA1D THEM4 ERCC2 SNRPD3 PDCD7 GNRH1 IKZF3 IL12A RPS15 QSOX1 SMC4 CD164 LPAR2 ETS1 SCNN1B NCOA6 HK1 ERCC3 NAE1 NF2 NOD2 MAN1C1 NECAP2 POLR1B ZNF177 ZW10 FXN RPS6KA1 GATA5 OGDH RPL37A NEK11 STAP1 PTHLH GCDH OR2T35 TPMT GSK3B DGCR8 PSMF1 INSR RAE1 TIMM44 RAB14 NLRC4 KRAS SLC7A6 TAPBP PSME4 FGD4 UQCR10 RPL24 CTSB CDKN2C ANXA4 STON2 SF3B3 PRLR BRSK1 HLA-B VAPA CDC42BPB CDK2 NOVA1 PSMB1 MED1 IL4 CRYBB1 SIGIRR MED14 MUC3B SMTN NSD3 OPRL1 ELP1 SPDYA HSP90AA1 PYDC1 CACNB2 KIT HSPA8 SEH1L ZACN GTF3C5 NUSAP1 MAP2K2 SCN5A PRKCI RNF14 CD3G NDUFS5 F13B CDKN2A SIT1 SURF1 HCLS1 AXIN2 SLIT3 IRAK2 KRT1 MYL6B

Column: 41598_2018_25357_MOESM4_ESM.xlsx-Pathway_database-Unnamed_124
Caption: we queried the induced DE genes in the MSigDB database32. Nine of the top 1**5**  Supplementary table 5
Genes (324): ICA1 BCL6 CNTN4 STRADA SCNN1D MAP1S ILF2 FLT3 CDC42 ZMIZ2 DNPH1 LIMA1 CUL1 DMBT1 IFNG PSMC5 SHC2 ERCC6 IRAK1 MAML2 F2 TRIB3 UPF1 MAP3K11 LPAR3 SYVN1 SCN7A KRT2 SF3B3 UBE2E1 NOD1 DHCR24 GABRA5 XRCC4 SPINK5 SF3A2 PLCB1 TBX3 MAP2K2 MTOR EVPL CHRM3 NCR1 NDUFB6 WHRN NMUR2 CDHR2 FZD6 TSC2 CRIP1 SCN11A SORBS1 NFKB1 SPHK1 ETF1 NVL PIM1 FGD5 KLF4 DHRS3 GNAS TEAD2 YBX3 PABPC3 GCSH RAB14 VASP RBM8A RBCK1 UBE2N PAFAH1B1 REV1 TAC1 SEMA4D NT5E POLR1E GLYCTK HFE NLRP1 FGD4 PSMB10 DRD2 PIK3CG BNIP1 SLC16A1 SH3BGR CD3D CRYBB2 CXADR RRAS RYBP PIK3R3 SCG2 UBE2R2 IL17C ERCC3 VPS37B PHKB NPC1 FOXA3 CDKN2A TRIM24 EGLN1 HLA-DQA1 RPL26 ARF6 KL MAP2K7 NUDT5 ZNF174 DRG1 ARG2 CYP27B1 CD3E CNTRL NPFF L3MBTL4 MMP20 NECTIN1 SLC30A5 PTPN4 HSP90AB1 ZW10 SDHB XYLB PSMB5 P2RY2 P2RY12 GHRL TAS2R16 SDC1 MED16 IK RAD17 SMARCC1 INCENP SNRK MSH2 PIP4K2B ITPR3 BPI RBL2 POU6F2 VAV3 UAP1 MX2 SARS2 MYL11 FGFR3 IMPA1 PKN1 RPS26 OAS3 GNRH2 FCAR PPP6C PPP1R17 HLA-G RREB1 CD4 RPS12 SLC2A4 IKZF4 SRRM1 AOPEP NR1D1 ZNF189 TLK1 KCNE1 FZD10 YIPF2 NDUFS6 FXYD1 IRF4 IDS ENO1 DGKG PCDHB11 SCLY AVPR1A BRSK2 NPBWR1 CXCL12 RHOT1 FFAR1 FOXC1 SNRPF CACNB3 MED12 CXCL2 TAMM41 GCK CD164 NBN PML NLRP12 PPP6R3 LYN SRGAP1 CACNA1E CARM1 PRC1 NEU3 SYK SMURF1 PROK2 PLAU IL20 CEP43 CD19 ZWILCH GTF2B PEX6 NOAZFP CNKSR1 AXL MAP4K1 ZIC2 PXK ANXA5 YWHAE EBP MYD88 DTNBP1 TACR1 MUC4 GRID2 LEFTY2 CARD14 TRIM27 UQCR11 GLRB ESR2 MAPK7 DPM2 POLR1C PSMB8 CECR2 GTF3C6 PTEN FOXL2 PSMF1 GPR137B KALRN DHX15 GOLGA5 DCT PDIA2 FGF14 CDKN1B SH2B1 GRIN2C SKP1 YWHAH PSMA8 GFRA3 MAP2K3 PTPRC P2RX5 GSC2 FBXL5 MYO1E OCRL RAF1 DIABLO SLC7A7 RPS15A DCLK1 OR2T4 CADPS RPL38 IRAK3 DUOX2 CACNA1S FBN1 ATP5F1D MC4R EDN1 VOPP1 RARRES1 CREG1 CDK2AP1 RAB1A PARD3 HNRNPA1 LATS1 UGDH OTC MID1IP1 RPS23 CDKN2D EDF1 LDLRAP1 PLAT GAL3ST1 HCLS1 CDC42EP1 MCCC2 MYL9 DPM1 KATNB1 STX11 RPS6KA2 TBL1X SLA2 KCNJ10 U2AF2 NCOR1 NEK6 SUPT5H NOL3 ORAI1 HK2 SFRP4 KCNH2 SOX18 IGF1R OR2B11 NLRP3 MYO3A GATA6 PIAS4 CUL2 PDIA3

Column: 41598_2018_25357_MOESM4_ESM.xlsx-Pathway_database-Unnamed_125
Caption: we queried the induced DE genes in the MSigDB database32. Nine of the top 1**5**  Supplementary table 5
Genes (312): P2RY4 CDKN1C HIF1A GRIK1 WLS ANXA9 TATDN2 LHB CRYBB3 SMAD3 PTPA MAML3 PROK2 IGF2R TAF8 FBXO4 MYO9B GTF2H1 NR1H3 SH2B2 PRMT5 TEAD3 RNPS1 RAN FXYD2 PAH EGR1 CUL3 SRSF1 UBE2V2 GOSR1 SORBS2 RAD51 EDN3 ECSIT RPS6KA3 FNBP1 ZWINT SERPINB2 MYO6 PLAUR NFYA RBX1 PLAU NEDD8 CFL1 ZNF202 NT5M NPEPPS PAM NNT KCNE2 NEK11 CDKN2C HOMER3 IL1A MCM3AP FGF16 SCN1B RANBP2 FCGR1A OGG1 CXCL13 F2R CNTROB MAP2K1 GRIN2D CDC42EP2 NDUFB7 RAB22A IRF8 LANCL2 MSH6 CACNA1F GABRA6 HSP90B1 RPA1 CALR UQCRB SCN9A U2SURP TAS2R3 HLA-DQA2 CREM ITGB3BP LATS2 GHITM TSC2 DPM2 SDS TFB2M NME1 TDP2 IP6K1 BNIP2 SEMA4D PSMC6 DPM3 CYBA GDF1 RRAS2 CTCF FGD6 CXCL6 EREG PABPC4 UGDH SMARCC2 GNA11 PTEN SF3B4 ZNF177 CEBPG SCNN1G UBA2 LBP SPRY2 XRCC5 DTX1 NPLOC4 PSMB2 OLA1 CD19 F2 COL4A2 SLC25A4 DEGS1 CDC42EP1 MAP3K5 CDK1 VILL GTF2E1 CAMK1 CYP2R1 MYH10 SNRPG PIK3R1 DUSP1 UGP2 MAP3K12 SLC16A3 KIFAP3 HCLS1 PICK1 FRS2 KRT3 MYL11 DSP POLR1D DGKH CACNB4 PAK1 PRDX3 PIM2 SSR1 NIM1K SLC2A5 PEPD PZP IRAK4 DNAJB6 PLCB2 MED13 FZD2 AVPR1B EDN2 ELP1 DHX16 RSF1 KCNG3 IFNGR1 MAP2K4 HDAC10 NPB LEMD3 NCSTN SNX6 SDHC TGFB1 SEPHS1 SLC7A8 NPBWR2 RHOT2 CUL2 MAPRE1 PSMB1 FOXC1 PTK2 HUNK OR2T5 MAP4K2 HTR3A WAS BRS3 DGCR2 SIN3A OR2B2 DHRS9 YWHAG FKBP6 PTPN5 PLAAT4 RPS16 RPL37 UBE2S DMD CD1C PCDHB13 RAB26 MMP8 SHC3 PAIP2 RPS24 TFR2 TNF GALNT1 GNE ENPP7 ME1 IDUA IL22RA2 YWHAQ PXN SDC2 RPL27A PDIA3 CHRNA1 CD4 OASL KCNJ12 CNR1 ATP5F1E VPS37C NOD2 STRADB ETNK1 ZNF346 ARFGEF2 SPHK1 NDUFS7 SRGAP2 WEE1 NME2 FFAR2 MAPK1 PMS1 FGD5 POLR2A FLT3LG GPR143 GHSR TSGA10 KDM5A SHH BTF3 BEST1 NECTIN2 PSMB6 P2RX1 CASP1 DIABLO HP TBL1XR1 GNAT1 CACNA1A PSMB9 FBN2 STX6 TBX6 CARM1 AZU1 FOXE3 SOX21 XRCC6 CDK7 MC5R YWHAH HACD3 MED17 RPL39 PHKG1 GNRHR DYNC1I1 NCOR2 ARHGDIB CRTAM SKAP2 ITLN1 GHRL ESRRG FZD7 NPFFR1 PIP5K1A RFC3 CD40 MTIF2 MCHR1 P2RX7 SLC31A1 PEX7 EDA2R PML CACNA2D1 MUC5AC PIK3R5 SF3A3 PDGFA KCNH3 DDB2 IMP3 LALBA YIPF3

Column: 41598_2018_25357_MOESM4_ESM.xlsx-Pathway_database-Unnamed_126
Caption: we queried the induced DE genes in the MSigDB database32. Nine of the top 1**5**  Supplementary table 5
Genes (313): PIAS1 FXYD3 PMPCA TBX5 SF3B5 RCHY1 PTPN12 RLN2 CACNG1 IFNL1 MCHR2 NFYB IGF1R FCGR2B DGKI TNFSF14 SMARCD1 F2R PABPN1 PCDHB14 TBL1Y XRCC6 PAOX CRK MYH6 GPBAR1 CRYGA PAK2 TIMM10 DYRK2 SORBS3 MUC5B UQCRC1 NET1 GABRB1 IFIH1 IFNGR2 DPM1 NOP58 SF3B2 RAB26 CXCL16 PLCE1 CNR2 CYBB VPS37D GINS1 TAS2R4 PDIA4 GTF2E2 RPL28 CD1C AVPR2 TNFRSF10A HCFC2 FGD6 PIKFYVE P2RX3 KCNJ15 PMS2 OR2B3 CYP39A1 PDPN OTUB2 MED14 NLK FOXP2 SLC16A8 CDC42EP4 GIPR GRIP2 MYO9B RPS17 MX2 ZFYVE16 NMUR2 PHKG2 DPF1 NEK2 CFLAR NECTIN3 POLR2B RPL37A LCK KERA OR2V2 SDHD SLC25A15 CHRNA4 PRPH2 PSMB10 SUN2 DHX38 FFAR3 EDNRA NRBP1 LTB DGCR6 CACNA1G ZNF189 LMAN1 FCN3 POU2F1 EZH2 ZBTB18 S1PR3 SMAD4 PIK3R2 MAPK3 HRH1 BET1 BSCL2 IKBKG ATP23 MAX KRT31 PAIP2B CUL4A ME3 SLC7A6 CDKN2D ERN1 ARHGDIG ARFIP1 FBXO6 RPS25 FZD3 MMP9 RPL3L RANGAP1 RABGAP1 PINK1 RFC1 NOTCH2 SLC2A6 SLC31A2 TEAD4 IP6K2 FGF2 NPFF PLCB3 ATP5MC1 PTPN6 NRDC DGAT2 NTHL1 LHCGR NR1H4 CTNNBIP1 TLN1 PGA4 UGP2 EIF2AK3 FOXF1 NPFFR2 SPTAN1 ERF SHROOM2 IMP4 MYOC LATS1 SNRPN SRSF11 MCHR1 CDK9 FZD8 NDUFS8 IL1B PSMD1 TFCP2L1 NEU3 MAP3K13 CAMK2A HPS4 RUNX1 SRGAP3 CASP1 HLA-DQB1 FGF17 FOXC2 BNIP3 SYNRG PPIH HNF1A TENT4A SLC25A5 EFNA3 BAD CD1D BTG2 VAV3 TNFAIP6 SERPINB9 RIPK1 PCSK9 DUX1 SRPK1 GNA12 LDB1 SH2B3 CALCOCO2 CSE1L SIRT1 SLC22A16 UBE2U CUL3 KCNH4 RCC1 CASP2 F2RL2 SCNN1A NFYA COL4A3 DMAP1 DYNC2H1 IRF1 ZNF43 MAPK1 GLRX2 HACD3 RAB2A CDKN2A PTPRC TSPY1 EFNA1 KPNA3 NPBWR1 CACNB1 RPS6KA5 DPM3 DYNC1I1 GOSR2 GALNT2 CXCL9 YWHAH SHC4 FLT4 DMP1 SCN2A GYPA IL15 DNAJB6 IRF9 SERPINB2 KIF18A SLC7A9 TCF15 AP1AR ZDHHC13 HDAC1 GPR143 CD40LG OXSR1 NCF1 PRUNE2 PSMC1 RINT1 KCNG2 CARTPT IL1RAP POLR2A MTIF3 EP300 PSMB7 YWHAZ CDC42EP2 PDHB EGLN1 MAP3K6 SOCS1 PDGFB WAS PABPC4 EXT1 PIP5K1B PIM1 HDAC2 NME5 CDK10 EHF RPA2 MAP4K3 GDNF GSK3B STAB1 SOX30 THY1 HTR3B UBA52 CEL NDUFB8 COIL SIK1 KAT6A RBBP4 SDC3 GJB1 PLD1 UBE3A MED18 USP39 FZR1 UGT1A1 PSMB3 LIMK1 GRIK2 MAP2K5 MDFI WASL RPL10 STAMBP KDELR2 PREX1

Column: 41598_2018_25357_MOESM4_ESM.xlsx-Pathway_database-Unnamed_127
Caption: we queried the induced DE genes in the MSigDB database32. Nine of the top 1**5**  Supplementary table 5
Genes (313): DYNLL1 PPP1R10 ZDHHC17 SLC7A7 IGF2R HDAC4 PUM3 PSMD10 NUDT1 SIN3A DPF2 NEK6 SCN2B GLI2 CORO1A CACNA1H SLC35A3 CUX1 FADS1 TNFRSF1A EFNA2 MAPK12 SOX8 IL1RN CPQ SMARCD3 MED21 MIF SLC2A7 PRR4 NNT LIG3 GLRX5 MAP2K6 AXIN1 PSMB4 YWHAQ AP1G1 DYRK1B IFNA2 RUNX2 CACNG2 HIP1 HLA-DRA SLBP EDNRB CASP3 KRT5 CSF1 PYDC1 PCDHB16 SDC4 KCNH1 RPL38 FOXL2 KIF20A KCNIP2 TMPRSS3 MED17 RAB2A SLC11A2 MNAT1 MAP4K4 UGT1A3 FZD4 RNF123 FLNA DHRS9 RFC2 LYN NLRC4 NFYB WASF1 TAMM41 P2RX4 PLCB1 TAS2R43 VAV1 PEX1 GPR176 IL2RB FGA MET ING2 LATS2 DGKK ESPL1 PRKACB MDM2 DHX8 CAND1 LAMC1 PIK3R3 TCF3 TBC1D8 RPA1 ZNF274 SCNN1D CAMK2B FOSL1 CHRNA7 SIRT2 SNW1 GINS2 MAP3K2 COL4A4 MAPK3 IL10 FOXP3 CDC42EP5 CXCL2 LIMA1 CHEK1 IP6K3 PSMC2 FCGR3A STX2 PRKN VPS4A FZD9 SF3B3 YWHAB MAP2K1 GTF2H1 PC SORBS1 FOXF2 LTB4R UBE4A PRKCD CRTC1 SUCLA2 RPS6KB2 NUCB2 CDC42EP4 GRM4 SLC2A4 NR1I2 NOX4 MYOM1 DCTN1 PREP GIT1 FGF1 SYNJ1 EBI3 SOCS5 SRC SLC34A3 PMAIP1 SIK2 FOXD1 CD79A RAB3A UNC5A HPX GBF1 SPTA1 DNASE1 TPP1 JUN POLR2C DMPK GPER1 KCNJ16 FBXW2 CD47 PDK1 LIMK2 EPAS1 CDKN2AIP KHK CD1D ARHGEF10L CASP2 CYP46A1 TNPO1 RETSAT NPTN MYOZ1 ROCK1 CD200 GRIK3 ZNF254 MBD1 PPARGC1A DPF1 IFNA1 SFRP1 GNA13 RINT1 SRSF2 CDK5RAP1 FPR1 NOL3 RPS13 NDUFB9 CUL4A PLK1 RANBP9 ESR2 FGF18 RERG RPL4 OR2B6 HCLS1 KAT6B PSMB8 PAK3 PLCE1 GABRB2 UQCRC2 PTPRC UBE2W PMCH ITM2C SRPK2 TIMM13 MUC6 DSP DYNC1LI2 GFRA1 LGALS12 DHCR24 HCN1 TNFRSF10B CACNB2 ZNF506 CD44 TFDP1 TCIRG1 GALNT5 PIP5K1C TCF21 NFKBIA NUP62 PDE10A SMS POU4F2 ARFIP2 HVCN1 NUP98 CAV1 BAG1 IRF2 BSND PDPK1 EGLN2 NPS SERPINB9 XYLT1 RPS16 NDUFV1 PTPN7 MTRF1 NRM RPL10A RPS26 MYH7 PIN1 PYY RPL29 OR2W1 MTNR1A CETP PKD2 MFN2 WBP11 FASTK PBRM1 F2RL3 EFNA4 EIF2B1 RPA3 CRYGD EID1 COL16A1 TCF7 GTF2F1 RPS18 NFYC CEBPG CXCR2 SLC25A6 TFEC IFNK S1PR4 LMAN2L IL3 PYCARD HDAC10 PSMB2 NPM1 MYH10 GAR1 ZNF202 POLR2B MGLL CUL5 PAIP1 PCBD1 PLCB2 BET1L PRL BNIP3L TSSK3 BTK SMAD3 CDKN2A HRH3 NPBWR2 DPM2 ATP5MC2
